Paper: PMC8465413
Gene lists read by software from the paper's tables and supplementary files (Rummagene). Names were converted to human gene symbols, whatever the organism studied; row order is not kept.

Column: ijms-22-09821.nxml--TRP_Targeted
Caption: t-BOOH activated TRPC3 to mediate a nonselective cation current in PAECs (Figure 2 and **Table 2**)  Representative studies showing the direct effect of ROS on endothelial TRP channelsTRPC3TRPC3/TRPC4TRPV1TRPV4TRPM2TRPM4TRPA1
Genes (6): TRPV1, TRPA1, TRPM2, TRPM4, TRPC3, TRPV4
